Gene lists read by software from the paper's tables and supplementary files (Rummagene). Names were converted to human gene symbols, whatever the organism studied; row order is not kept.

Genes (8): KLF4 KLF3 KLF13 KLF10 KLF15 KLF2 KLF6 KLF5
Column: v1.xml-Table_1-Member

Paper: PMC4410857
